Paper: PMC9270735 (part 1 of 4)
Gene lists read by software from the paper's tables and supplementary files (Rummagene). Names were converted to human gene symbols, whatever the organism studied; row order is not kept.

Column: 12935_2022_2647_MOESM10_ESM.xlsx-Sheet1-Additional_file_10_Table_S4_List_of_differentially_expressed_MRGs
Caption: and 180 differentially expressed MRGs were screened out by the filter conditions (Additional file **10**)  Additional file 10: Table S4. List of differentially expressed MRGs
Genes (180): ACADM, POLD1, SMS, GYS2, TDO2, GGT6, ADH4, GCK, SPHK1, IL4I1, ITPKA, SMPD3, GGT1, EPHX2, ASAH1, DNMT3B, LCLAT1, KMO, ALDH9A1, IMPDH1, MTHFD1L, CYP2J2, PIK3CD, GAA, GSTA1, MINPP1, PNLIPRP1, PLA2G7, MIF, AGXT, GSTA5, WARS1, PSPH, CHIT1, PLA2G2A, TYMS, MGLL, PYCR1, ALDH3B1, CD38, GPD1L, NAT1, ISYNA1, ACADL, PRIM2, RENBP, NME4, CBS, ADH1B, RDH8, PDE3A, ALDH1A2, NT5C2, PKLR, UGT1A8, PGD, DEGS1, UROC1, CYP3A4, PTDSS1, GAD1, PIK3C2B, LDHD, PDE7A, AOX1, FTCD, PDE6C, PSAT1, NMNAT2, PIPOX, CYP2F1, GPX3, CYP2C19, GLA, GPX7, CA9, SULT2B1, ACADSB, GUCY1A1, ADA, ACP5, PYCR2, UGT2B7, GUCY2C, PDE6A, P4HA3, CA13, QPRT, ALDH3A1, ALDH3B2, PLCB1, TXNRD1, TK1, GMDS, ALDH1A3, P4HA2, ADH7, CYP2E1, ACP4, SCLY, HPRT1, GGT5, AZIN2, MBOAT2, SUOX, ACER1, ACP3, PCYT1B, AKR1B1, CYP3A5, ADH1A, CES2, LIPG, POLR2H, FADS2, GMPS, ASPA, SHMT1, PNPLA3, DGAT2, MTHFD2, SGPP1, GALE, CHST11, P4HA1, AMDHD1, NME1-NME2, ASNS, NAT2, CHST13, LPCAT1, AGL, PYCR3, GPD1, DGKG, OXCT2, GLS, DHRS9, GPT, PDE3B, CYP2C18, ALOX12, ODC1, TREH, NUDT12, CKMT2, CPT1B, UGT1A7, UPRT, ANPEP, ACMSD, ACOX3, HAGHL, SARDH, RDH16, TYMP, CA3, SUCLG2, FMO2, LCAT, FTH1, ENPP7, GNE, ACACB, ADCY10, DEGS2, GPT2, LDHB, PLCG2, SDS, GUCY1B1, HMGCS2, CA5A, MIOX, GSTO1, MGST2, DGKI, NAGS, HK3, OTC

Column: 12935_2022_Article_2647.nxml--id
Caption: In TCGA cohort, **1**  Univariate Cox regression analysis for the identification of prognosis-related MRGsSMSPCYT1BGPTMGLLPSPHMBOAT2FMO2POLD1CES2ALDH1A2HPRT1ACP5FTH1ACPP
Genes (14): FMO2, MGLL, PCYT1B, GPT, CES2, ACP3, FTH1, POLD1, MBOAT2, ACP5, SMS, HPRT1, ALDH1A2, PSPH

Column: 12935_2022_2647_MOESM8_ESM.xlsx-Sheet1-Unnamed_1
Caption: and corresponding genes contained in the Gene set enrichment analysis (GSEA) database (Additional file **8**)  Additional file 8: Table S2. Metabolic-related pathways and corresponding genes from GSEA
Genes (122): ST6GALNAC4, RAD54L, GCK, CHST2, B3GNT4, PLA2G15, ABCA7, PATJ, PIK3R5, MPI, MAOB, AOX1, TAS2R60, CASP9, ZAP70, HHIP, GP1BA, ENPP3, SRPRA, FCGR1A, DNA2, CACNA2D1, ACOT4, IDH3B, AMD1, XDH, NEIL2, ALAS1, RPE, MBOAT2, ACO1, GGT7, PTGFR, CALM2, ALG13, MLH3, CARS2, EPHX2, GAL3ST1, CA5A, CNDP1, ATP6V1G1, TSC2, DSE, F2R, TFDP1, NAA80, NMNAT1, JMJD7-PLA2G4B, TUBA1A, GGPS1, HES5, STX12, XRCC4, SUV39H2, TBPL2, CDC16, HRAS, NPAS2, PLCB2, CDH5, SLC25A10, PAX8, LNPEP, CASP10, PPCS, PDHB, MTHFD2, ENPP2, SLC27A5, POLR2G, UGT1A10, F2, CD80, ENGASE, CYP2F1, RPE65, A4GALT, JUN, CXCL10, RPL35, STAT3, HLA-DRB4, ACSS2, ATG4A, TRIP6, UQCR10, CSNK1A1L, HS3ST3A1, SRM, SULT1E1, ACP4, PIGP, CCL26, SRD5A3, UNC5B, ADCY9, GRM5, MNAT1, CYP46A1, LSM5, CPT1A, NCAM2, AFDN, SOAT1, GLUD2, NT5C2, ALDH1A3, METTL6, HLA-DOA, BRK1, QDPR, HS3ST5, CYP2E1, PEMT, MNX1, AACS, E2F1, PSMD11, GALNT4, EFTUD2, SOS2

Column: 12935_2022_2647_MOESM8_ESM.xlsx-Sheet1-Unnamed_2
Genes (140): HLA-DOB, AZIN2, AKR1C4, ENPP3, PER3, ADCY8, LSM5, PTGFR, EXT2, PSMD12, IMMP1L, ALDH1B1, PDSS1, NT5C2, STAT3, UQCR10, CPT1C, MPG, PTGER2, ELK1, FN1, GLB1, ZAP70, CA5B, MAX, COX10, AP3B2, CACNB1, GFPT2, ULK3, AASDHPPT, B4GAT1, MEF2C, STAT4, CDC7, TNFSF10, PLCB2, MRE11, PLXNB2, CYP2E1, B3GALT6, KLHL13, GRM5, F2R, JAM3, POLR2G, NOG, PRKCA, CSAD, CALM1, PMM2, ADCY6, POLR2H, SLC27A4, CASP8, DLST, NDUFA5, B3GNT2, GALNT15, RPL23, PAPSS1, LSS, UGT1A8, AHCY, CALD1, SPHK1, IGF1, ABCG4, EGR1, RPIA, SLC27A5, STX2, FZD1, CD80, CALM2, TECR, GALK1, MAOB, SFN, ALPP, CD86, GP1BB, GLYCTK, GGT1, GRM4, TNFSF13, NOTCH4, PAFAH1B1, HLA-DOA, PIGW, CD4, ACE2, GPAM, TNF, POLD1, XDH, XRCC3, NEUROG3, POLE4, B3GALT5, PLA2G15, ALDH3B1, PLA2G6, SGPP2, EPN3, HHIP, HPSE, ECHS1, MPHOSPH6, HLA-DRB5, PCK2, DTX3, CYP3A5, ST6GALNAC3, KIR2DL1, SOS2, TAF1L, PDHB, GART, TNFRSF13C, RAF1, MAOA, CHUK, VARS2, PLCB1, COL6A2, HRAS, FRS2, CASP9, DOLPP1, PDIA4, SRM, E2F1, NAE1, LRP5, SORBS1, ALAS2, DARS2, GLUD2, GCK

Column: 12935_2022_2647_MOESM8_ESM.xlsx-Sheet1-Unnamed_3
Genes (152): CCDC6, PANK3, GALNTL5, RPL3, HPD, EXT1, STAT3, RPE, ALDH1B1, SOS2, IFNA5, COL6A3, VWF, TNF, COX8A, CALM1, AKR1C4, CYP3A5, SULT1A4, PER2, CAT, CDH3, PGK2, PIP4K2B, PLCB2, GCK, NCAM1, RYR1, HLA-DRB5, UGT2B28, MAOA, PMM1, ADCY9, LIPG, POLE3, TAF2, PIGM, APC2, PCK2, ST6GALNAC6, EPO, PLA2G2E, ALDH9A1, ITGAL, BUD23, ACADS, GLYCTK, PTCH2, SORBS1, UGT1A10, CA6, RAF1, PPP3R2, MAPK8, MLH1, MALT1, ALPG, IQSEC1, POLR2E, B3GNT2, KLRC3, ELK4, ECHS1, GPD1, SMUG1, BAAT, PIAS3, HLA-DOB, COXFA4, ENPP3, PTPN11, ABCD1, ALDH3B2, IARS2, PTGER1, PRKCB, HMGCS2, RARS1, NOTCH4, DLST, RPS6KA6, PGM2, PAK3, DYNLL2, GSTP1, MANBA, OR11H4, ADI1, CXCL10, ENPP1, STAT1, HLA-DOA, CACNB2, TYR, PLPP3, TFG, RAD51B, CASP8, ALOX5, GLUD2, MTHFD2, HPSE2, LRP6, SQLE, FGF9, BST1, SFN, CD86, KRT18, ATP6V1G1, RPN1, POLL, NR3C2, ENAH, GLA, MTREX, IDO2, GGT5, UGT1A7, AFDN, CALM2, HGF, ME3, CD80, GFPT2, PPARGC1A, INPP1, TYMS, TNFRSF13C, E2F1, POLR2H, ST3GAL6, CDC45, BECN1, VAMP5, ADCY8, REN, ELK1, ABAT, NDUFA5, GLB1, CHPF, CYP2J2, ERCC4, SF3A1, LTA, CHUK, NOTCH3, AGXT2, WAS, GGA1, H2BC26

Column: 12935_2022_2647_MOESM8_ESM.xlsx-Sheet1-Unnamed_4
Genes (146): BIRC5, PRKCA, CS, GRHPR, UQCR10, ABCC12, CSNK1D, ELK1, ADCY6, PPCDC, ACADS, PPP3R2, CALM2, UGT1A6, NDUFA5, FZD4, GP1BB, CCL3L1, PATL1, MAN2B1, SEPHS1, CASP7, TAB3, NBN, IFNA4, HSD3B2, KLRD1, POLR2F, ELOVL5, TSC2, ACP6, IKBKG, STAT2, ALDH9A1, ZBTB16, PRIM1, CYP7B1, POLE3, PPARGC1A, ACADSB, NLGN3, MVK, DIAPH1, XYLT1, HHEX, ACADL, PTPN11, DTX3L, PPP3CC, ALDH1B1, POLD2, UBA6, UPB1, UGT1A7, PGK1, AHCY, STAT1, CALM1, CD28, PTGER1, PIGN, IPMK, DYNC1LI2, MAOB, YBX3, AMY2B, RAF1, GPD1L, SNAI2, IFNA5, NDST3, PLCB1, FBP2, SRP9, PLA2G10, GSTT2, HLA-DOB, TFG, HGF, TXK, CHUK, PARVA, GDF7, CACNB2, CYP4A11, GALC, RPL3L, HLA-DOA, ENPP1, CD86, WAS, DHFR, GLB1, GAS1, IQSEC3, FUT9, ALG14, GOSR2, CA12, CYP3A4, OR52W1, KNG1, CREB3L1, XRCC1, SLC11A1, TAF4, ADCY8, B4GALT1, PRKCB, COXFA4, EPHX1, GGT1, CA2, NOTCH2, ALDH3A2, GALNT6, CPS1, AOX1, IL9R, FTCD, WASF2, POLM, EBP, PTGER4, PSMD13, GLS2, MTOR, CACNB3, HNRNPA1L2, TNF, IDI2, ENPP3, IGF1, GALE, EGFR, B4GALNT1, GADD45B, ALAS2, DGKZ, LPCAT1, ANPEP, SULT1A3, CHST1, POLR2E, PDHA1, GALK1

Column: 12935_2022_2647_MOESM8_ESM.xlsx-Sheet1-Unnamed_5
Genes (156): IGF1R, GSTT1, CALCRL, POLR2F, WNT3A, PRIM2, SLC12A2, GALE, EIF4B, SGMS2, PDHB, VARS2, GRK3, VAMP2, PLA2G3, RAD52, PLA2G6, ST3GAL2, RAF1, ADCY6, COL5A2, CYP3A5, ALDH3A2, NHEJ1, HES1, NPY, CDH4, UGT1A6, TNFSF12, CD28, GGT1, CYP51A1, ABAT, PTPN11, CA7, HGF, HLA-DRB3, CHUK, CHSY3, POLR1C, TRIM25, FN1, UGT1A8, ENPP1, KLRC1, BST1, CYP3A4, CALM1, CXCL1, F2R, SFRP2, B4GALT1, CRY1, AKR1C4, ERCC3, PRKCA, EXOSC4, ALDH2, CYP2J2, CA4, NOTCH3, PRPS2, APC2, STAT1, AOC2, EGFR, TAF7L, DGKE, CACNB4, CCL3L1, FGF8, PPP3CC, UGT2B28, AGXT2, CMA1, PDPK1, CACNB3, POLR2E, PLA2G2A, IFNA2, RFK, GLS2, NCOA4, PIAS3, GGH, ARG1, CD33, OR5AU1, PTGER3, GLB1, PDHA2, UQCR10, CAT, LAMA1, SNAP29, GBA1, DBF4, UBE2L6, SRP14, PLCB1, PPP2R2D, CYP4A11, PIGS, ITGAL, PRKCB, GAD1, POLE4, PPP3R1, CDKN2A, COXFA4, FZD6, CLDN1, CD80, B3GNT5, FZD1, LPGAT1, IFNA4, RFC1, IGF1, RPS6KA6, TLR9, MAN1B1, XYLT1, ACADSB, AASDH, NOTCH1, DNMT1, SSH2, MAFA, CS, SF3B2, JUND, PAPSS2, ELOVL6, ALDH1B1, HLA-DOB, GALNT5, IL2RG, PSMB11, PPT1, ALDH1L1, MAP2K4, GSTP1, PPP3R2, MAOA, PDHA1, HMGCS1, HADHA, INHBB, ABCA1, PFKM, PLCD1, GUSB, MACROH2A1, RPL31, FGB

Column: 12935_2022_2647_MOESM8_ESM.xlsx-Sheet1-Unnamed_6
Genes (159): HAO1, RFXAP, FUT9, ITGAM, CALM1, ACADM, RHOA, PTCH2, ARG2, POLR2I, GPAM, PLCB3, TNN, MALT1, ACADL, PLA2G4A, PLAT, METTL6, AANAT, FBP2, HLA-DRB3, PDHA1, SEPHS2, RRAS2, VAV1, PTGIR, GBGT1, PRKCB, KRAS, RARA, GGT1, UGT1A7, UGT2B28, GSTZ1, YARS2, PIGF, ZIC2, ERCC6, PRKX, NOTCH2, ENPP6, MTHFS, CCL2, ADCY7, PPP3R2, DGKD, KLRC2, CACNG1, GADD45B, TNF, FXYD4, RAF1, PCK1, SOCS1, SFRP1, RPS6KA6, GCH1, NNT, MAOA, NDUFS7, ADCY9, CHST11, FGF7, PRKCA, NEU4, NDUFA5, TUBB4A, HSD3B1, TAP2, LARS1, PRKAR2B, LIG4, BTC, CD86, GALNT16, IGF1, GRK3, PPP3R1, B3GNT7, CD80, HYAL3, RAD51D, PNPT1, RDH8, ACOT2, GRK2, ALG3, DCTN6, PPP3CC, DHCR7, AKR1B10, PAK4, XYLT2, ELK1, MVK, GSTT2, COL6A1, TYR, GMDS, POLR1D, PPA2, TAF1, SHC1, H2AC1, IFNA2, TNFRSF8, STX7, IFNA5, PRPF19, ALDH2, SEC61B, TAS2R42, EIF4E, IL3, BIRC5, ABAT, RPL4, JMJD7-PLA2G4B, PSMA1, GAD1, ALDH1B1, LEF1, TYK2, PGM2, CCL3, HGF, RIPK2, GLUD2, HMGB1, COX7C, ST6GALNAC5, BAAT, PMM2, NOTCH1, ACP3, BIRC3, BHLHE41, CDK1, NUDT19, POLD4, ARHGEF6, CALCRL, HSD17B4, MSH2, INHBC, VNN2, GBA1, POLR2F, ANAPC1, MAGI2, FZD4, GMPS, HPD, RARB, MAFA, CXCL1, MFSD8, CTSA, SDS

Column: 12935_2022_2647_MOESM8_ESM.xlsx-Sheet1-Unnamed_7
Genes (159): CD28, CD80, MBOAT2, EGF, COMP, GALNTL6, PLA2G3, FLAD1, PTGER3, GOT2, YOD1, RRM2B, UXS1, TNFSF10, MAP2K4, SNRNP27, EP300, ADRB3, UGT1A5, PAK2, FZD7, ITGA9, BAD, CREBBP, BHLHE40, TACR3, VNN1, PRKCA, TP73, FCER1G, GNB4, CYP3A4, CARD11, ST3GAL2, RARB, ACADM, PIAS3, CREB3L4, GSTT1, MTFMT, IFNA4, PSMD4, TNF, ABCA6, POLE3, POLR2J, LPCAT4, FZD6, SCP2, PPP3R1, SLC33A1, SULT1A1, SPHK2, CHST14, PDHA2, TAP2, STX6, PLCB4, MDH2, ATP5MF, ADSS2, RFC3, GLS2, ADCY6, PLA2G5, LARS2, ADCY5, OR2M2, ALDH2, MT-CYB, CTSZ, SLC2A4, CD86, ALS2, CTNNB1, PGM2, CA2, SEC63, GNS, PRKCB, ST3GAL1, ENPP1, GABARAPL1, DGKH, EIF4EBP1, AOC2, COMT, XRCC2, KRAS, NGEF, LAMA1, STAT1, GADD45B, APOA2, RFC4, TAF9B, METTL2B, FEN1, ALDH3A1, SHC1, GAD2, LEF1, IFNA5, AOX1, CCL5, RPL5, FUT7, CALM1, B4GALT1, TUBB4B, PFKM, SERPIND1, DHRS3, ITGA11, PFKFB4, ERCC5, WASF1, PPARGC1A, IL21R, EHHADH, WARS1, IGF1, DPM2, UPP2, H2AC7, PDHA1, PPP1R14A, RFXAP, CTSG, TAS1R2, TRDMT1, PALS1, PPP3CC, ACAT2, NLGN1, B3GAT1, EXOSC2, HERC1, CACNB3, MAP3K20, MMP2, CYP27B1, LALBA, ALAD, CACNB4, C6, HGD, GLUD1, PAX6, FN1, GP9, MYD88, PMVK, CYP2C18, PML, WNT9B, ITGA4, FPGS, NEU2

Column: 12935_2022_2647_MOESM8_ESM.xlsx-Sheet1-Unnamed_8
Genes (163): PLA2G3, PLA2G4B, ADRB2, PMM1, ADSL, TAP1, SH2D1B, FGF6, FXYD2, VARS1, ALDH2, HPRT1, GLS, PTGIR, MBOAT7, CYP2C18, COXFA4, ELOVL2, IFNA2, RFC5, PPP3R2, ALDH1B1, PDHA2, TUBB3, UGT1A5, GATM, SRPRB, SLK, SEMA4C, PLA2G4E, XIAP, GALNT13, ERBB2, WNT9A, NDST1, SLC2A1, ATG12, RFC2, RFX5, PLOD2, UGDH, PFKL, FUT2, PIGQ, RCHY1, GSTZ1, TUBA1A, PGM2, CCL4, ITGA9, MTOR, MIOX, EIF4G3, PFKM, MBOAT1, NAGPA, BUD23, PANK1, GTF2A1L, NEU2, CPS1, PRKCA, CREBBP, STX1A, DHCR24, MT-CO2, SIPA1, POMP, MAP3K5, FN1, DNMT3A, PRKAG2, GTF2H5, XDH, PLA2G2E, OR2M7, AMT, STMN1, CALM1, ATP2A1, B3GAT1, FZD8, CCL5, IFNA4, NEU1, POLR3D, FZD7, H2AC25, ITGAM, CD36, MBL2, AOC2, TNFSF10, CD38, RICTOR, ACADM, TJP3, RPL32, GGT6, RAD51, CCL11, POLE3, AQP4, CCL3, NDUFS7, ADCY6, AKR1C3, CD28, MDH1, AARS1, CRYL1, CDKN1A, SH2D2A, CYP1A2, SMS, VANGL1, DNTT, SKIC2, LEF1, NR1D1, METTL6, WARS1, YOD1, HEMK1, CACNG8, INHBA, MGAT5, UGT1A6, PLCB3, TAS1R1, MSH6, FUT6, HYAL4, AKR1D1, PPP3R1, JUP, ST3GAL5, BIRC3, SPDYA, CACNB4, ACAT1, PLA2G12B, TJP2, HNRNPA3, TYR, CCL2, PEX16, CD86, BAD, POLD4, JMJD7-PLA2G4B, SULT2B1, GSTP1, SLC2A2, ACAT2, ROCK1, B4GALT3, HES1, VWF, SPR, CTBP2, MDM2, FMN2

Column: 12935_2022_2647_MOESM8_ESM.xlsx-Sheet1-Unnamed_9
Genes (167): PDHA2, PAK4, FADS2, IFNA1, DNMT3B, FDPS, PLA2G3, IFNA2, HSD17B10, HYAL1, GGT6, PRKCG, XRCC5, IDO1, PGD, CPOX, BCAT1, TALDO1, NOD1, MYH13, LEF1, PLA2G4B, PPP3R1, PIKFYVE, STON1, ACOX2, TNFSF8, FGF5, OR2T33, HAL, CHAT, LSM6, PSMD6, FUT1, CCS, TYMP, LDHC, CCL2, LRP2, NT5M, MAP2K4, ADH1B, CTBP1, IGF2R, CACNG1, CD28, GRK3, ASL, MBD4, RHOA, CALM1, PLPP3, GSTT2, OXTR, AMDHD2, MDH1, MIOX, FUT5, RYR2, ITGA4, CDO1, GLCE, POLD4, HAO2, POLR2I, RPS6KA5, MAP2K2, ROCK1, ABCA5, MGAM, FARSA, TSHR, IFNA5, ALOX15, ALDH2, GCNT3, XRN2, JMJD7-PLA2G4B, SDS, SLC2A1, MTMR6, CHSY1, CD8A, XIAP, EPX, ST3GAL1, UGDH, INS, SUOX, BHLHA15, PIGH, H2AC8, RAF1, ST3GAL2, HLA-G, AGT, PTGIS, HSD17B7, NOTCH1, MT-CYB, PLA2G6, ALDH1B1, ALDH3A1, RRAS2, CYP3A4, PANK4, THBS4, ITGAL, ABL1, BAD, BLM, CA3, RPA1, FADS1, FBP1, GLUD1, PFKL, MTMR7, ACTN4, F3, TRPM5, CD34, TNF, PTK2, EPN2, CDA, STX11, TYMS, CCND1, CRY2, RPS10, IGF1, CYP2C18, PLCB4, ALPL, ATP5PO, ZMAT3, MTOR, GK, ADRB3, MTHFD2L, KDELR3, PRKX, IFNG, SOCS5, KLRD1, PPP3R2, PLOD1, PPP3CC, RPN2, ACAT2, HSPG2, PRKCA, SEMA4A, ELK1, FCER1G, CYP4A11, CREB3L1, TPI1, ETV7, SRP19, PML, FUCA1, BIRC3, MSH3, C5, POLR1D

Column: 12935_2022_2647_MOESM8_ESM.xlsx-Sheet1-Unnamed_10
Genes (170): ASIC2, IGF1, IFNG, FUCA2, OR4F5, BRAF, EME1, TBP, UGDH, CAT, CCL4, RAB11A, FAR2, FUT4, PIGO, MYL7, MTOR, MYD88, AOC3, STX16, SMC1B, GNPDA2, PTPN6, TMLHE, MMP2, PRKCB, IGF1R, PLA2G2F, ICOS, COMP, CD36, HNF1B, B4GALT2, MCEE, DGAT2, CYP7A1, ADRB2, PLCB4, DHFR, CSNK1G1, ABCB8, CD8B, ICAM1, ERBB2, EXOSC5, APOA1, STT3A, EIF2AK3, PDGFD, RIPK1, ATG12, CALM1, FCGR1A, MAPK9, XIAP, UPB1, NUMB, OGG1, PIWIL3, VEGFA, BCAT2, ERCC2, LDHC, HEXB, FZD9, PLA2G4E, POLR3K, PTS, GSTT1, CHPT1, SPHK1, HAGH, INPP5A, FZD1, IGFBP3, LPCAT1, TPI1, TNFSF13, MS4A2, PLA2G6, JUP, HK2, COMT, IL23A, MT-CO1, TNF, STAMBP, ALOX12B, PDSS2, GALNT10, GRK2, GYS1, TSHB, ST3GAL1, SRP54, ATP6V0A1, HIBCH, SCNN1G, TKT, MAP2K2, FCER1G, RPS6KA6, ALDH7A1, HS3ST3B1, KLRC1, VASP, MAP3K20, HNMT, NEU1, TXNRD1, FH, ADCY7, USP39, HERC2, CEBPA, PLXNC1, TNN, BLVRA, AGTR1, PSMD7, TNFSF9, POLA1, GSTO1, CKMT1A, GLS, ADO, ADH1C, IFNA4, LCMT2, IFNA1, HSD3B7, CHST11, POLR2J, HARS1, CD274, CYP2D6, SLC38A3, ACAT2, NADSYN1, PGF, IL1B, CREBBP, PPP3R2, RYR2, CTTN, MGAM, ACAT1, MTMR6, ACSS1, SOCS2, MAP3K5, BPNT1, NRG1, UGT2A1, GUSB, CA4, ARSG, HYAL2, RHOA, PLA2G10, RAD50, FADS2, CSNK1E, RPL34, MSMO1, PPP3R1, POLD4, ADAM17, PGP, F5

Column: 12935_2022_2647_MOESM8_ESM.xlsx-Sheet1-Unnamed_11
Genes (172): ADH1B, HS2ST1, NME6, PML, LMNA, SDHD, CLCA4, POLR3GL, PIGG, AGPS, CYP7A1, CREB3, PTDSS1, DDC, OXCT1, DGKZ, HK1, GP5, IARS1, FZD4, MAP3K1, ALDH2, AGA, ST6GALNAC1, ADCY7, IFNA2, RRM2B, ULK1, P2RX4, CREBBP, FXYD2, FDFT1, ACAT2, PMVK, CCL3, SOD1, CD28, PRDX5, IFNA1, BAD, ACTN1, HK2, CYP11A1, HRH4, SPAM1, GNMT, GADD45G, VAV1, CXADR, PDCD1LG2, FUT3, GLS2, LBP, ARAF, ACER2, TCF7L1, FN1, MAP2K2, RPA1, IMPDH1, PTPN6, RPA3, JMJD7-PLA2G4B, CACNG8, PPP3R2, MAPK10, ROCK1, B4GALT4, SOCS3, PPP3CC, GUSB, TNFSF13B, CYP4F2, IGF1R, UNG, RFC4, CYP27A1, UGT2B28, ABCA10, H2AC21, PMS2, PAH, UGT2A1, TOMM40L, ARHGEF7, POLR2J, CDK1, SHMT1, PAK2, CHST13, GMDS, BRAF, EHMT2, PRPF19, P4HA2, PSEN2, HLA-C, DYNLL1, AKR1C3, PLA2G2E, ANAPC1, ACE, MS4A2, ETV6, DDX42, SKIC3, PDE1A, FBP1, GK2, THBS4, MTHFD1L, ATP1A1, NKX3-1, IL4I1, POLR3K, ICA1, COX8C, MGAT3, PLCB4, GYS2, FADS2, PSMA5, CCL5, ATP6V0A1, AOC3, SARS2, TAP1, INPP5B, VAMP1, WNT3A, ATG4B, ACADVL, HNF4G, FCGR2C, LEF1, ADCY5, PHPT1, HEXB, CRHR1, ADH4, ASL, ATP6V1G2, WNT2B, EPB41L3, SERPINA1, PTK2, SCNN1B, HADHA, MLH1, MAPK9, PAPSS1, AKT1, ALPI, SEC61G, RPS11, ADRB1, GSTA5, ADIPOR2, ABAT, POLE3, TBKBP1, NAGA, ITGA3, FCER1A, CHPF2, CTF1, ACOX3, XRCC6, ELOC, NUDT12, DPYS, GTF2A1

Column: 12935_2022_2647_MOESM8_ESM.xlsx-Sheet1-Unnamed_12
Genes (168): IFNA1, COASY, RPS12, ACAA2, SNAI1, SLC27A1, MTOR, ABLIM3, MGST2, MAPK10, ACAT2, SPDYC, RARS2, MECOM, GRIN1, TAF4, BUD23, PRKAA2, FUT2, INS, IFNG, RHEB, JUP, ALDH6A1, ATP6V1G2, SC5D, MT-CO3, PRKAG2, STAM, ADSS2, CACNG6, SHMT1, LMNA, HLA-C, PAPSS2, ADRA2C, AGTR2, GLUL, ACOX3, PECR, PLA2G6, SCNN1A, APC2, VAMP3, PRKCD, GTF2B, RAD51, MYL7, HLA-DMB, UGCG, MYH14, DCTN2, AMACR, BLVRB, ANAPC10, HADH, TNF, LSM6, ACHE, HK2, OR52K1, HS6ST2, ABCD4, IKBKB, ATM, CCL27, NOD1, HLA-B, ANAPC1, AKT2, FZD8, PPP3CC, HGSNAT, HK1, HSPA5, NKX6-1, UGT1A9, FCGR1A, STIP1, MTHFD1, MTHFD1L, POLR1B, IL4I1, CTSW, MAP3K3, IMPDH2, INPP4A, CACNA1A, GALNT9, WNT11, ITGA2B, KDELR2, EHHADH, CHST4, GOT1, ROCK1, H3C14, GSTZ1, CETN2, IRAG1, VEGFC, PRKCG, MTMR1, UXS1, IGF1R, DAD1, MAP2K1, FADD, ELOB, SHC4, ST8SIA1, GLUD1, ADH1B, PSMD8, RAC2, PIGZ, GLA, CHST15, TNFSF14, PRKDC, ALDH9A1, ADGRB1, POLD3, GRM1, SULT1A2, FGF3, MAN2C1, AKR1C3, ICOS, OGDH, NT5C1B, ITGA4, PLAUR, PRKCA, RIPK1, ITGA9, AIM2, ATP6V0B, HMGCL, TACR3, DHDDS, RPS6KA6, TGFA, ADH5, DVL3, INPP5D, ARPC4, RFC4, CACNG8, FMO4, CCL4, BRAF, ATP2A3, TUBB2A, MYH13, CYP2C18, TKTL2, PFKFB3, ACY3, INPP5A, ACAT1, POLR1D, PSEN1, CLOCK, NCBP1, PIWIL2, SMS, EIF4EBP1

Column: 12935_2022_2647_MOESM8_ESM.xlsx-Sheet1-Unnamed_13
Genes (167): CARD6, GALNS, PRDX6, SF3B1, RPL36AL, B3GALNT1, P2RX5, GPT, B3GAT3, ID1, PRKCD, DAPP1, POLR2K, LIG1, DGAT2, MGAT2, RYR2, HLA-DMB, BAD, IKBKB, ALDH2, FGF4, CA8, COL4A6, WNT10B, EXOSC3, LIPA, SDHB, PLA2G3, HHIP, TLR6, SCD5, PAFAH1B3, INPPL1, PDPK1, CD14, HLA-C, ITGA9, ATP1B2, PTGES2, PHYH, RAC3, UNG, FZD6, CX3CR1, PPP3R1, SPRY4, DPYD, HAO2, PLCB3, ABCA3, ATP6V0B, CACNG6, FCER1A, FCSK, PAK4, ACAT1, GPAA1, MAP3K4, UGT1A5, DEGS2, PTK2, ITGA3, VEGFB, GNPNAT1, GRIN2A, PPP3R2, PDGFRB, BDH1, PRKAA1, LDHB, KMT5A, WASL, CRH, MAP3K8, PNPT1, IGF1R, DIAPH1, FZD9, BMAL1, IMMP2L, IL21R, MAP2K1, WNT9B, GALNT7, INPP5D, RRAS2, POLD3, IL4I1, ATR, PCNA, PRF1, GSTP1, PTCRA, CKB, ITPR3, PGD, SIKE1, PSMA4, NLN, LAP3, PLA2G2C, ITGAL, HLA-B, F7, SCD, ATP2A2, MVD, HSD11B2, LGMN, CES2, CLTCL1, GTF2A2, MAP2K2, PTPRN2, ALDH3A2, ERBB2, DCLRE1C, NCF4, H2AC19, ACP1, MTHFD1, FUT1, ACAA2, OR52I1, PLA2G2E, HNF1A, ATP5PO, JMJD7-PLA2G4B, CHST12, PRPS2, HK3, IL15RA, RFC5, PGF, UBE2S, CYP2C18, NRF1, HK2, TP73, PLA2G10, BRAF, COX5B, ATP1A3, NT5C3A, DGKE, ST3GAL3, GCAT, CYP7A1, PIP5K1A, ADRB1, TRMT11, RNASEH2B, B3GALT4, DCXR, ALDH1A3, GP9, ALDH7A1, MAN2B2, B4GALT7, ACSS1, AQP3, NARS1, BNIP1, ACSL6, KIR2DL2, ADH1C

Column: 12935_2022_2647_MOESM8_ESM.xlsx-Sheet1-Unnamed_14
Genes (162): TAT, RPEL1, OR51D1, GCNT4, NANS, GRM1, POLR2K, PIWIL1, RPA1, MARS2, MYH1, NRCAM, MAPK11, LDHB, ANAPC1, TACR1, COMP, IFNA17, POLR2J2, ABL1, IGF1, PPP3CC, HGS, VAV2, LY96, ACADM, AMPH, STX3, PSME3, PGF, INPP5B, HADHA, HEXA, ROBO1, PLA2G6, RPS13, RBKS, HLA-C, ST8SIA5, PLA2G10, SEC61A2, MAP3K4, HSPA1A, RAC2, IKBKB, IHH, RPA2, EXOSC1, PTK2, ENOPH1, UBE2O, NEIL1, CHST7, ITGA11, MAP2K4, SLC4A4, GFPT1, CREB3L1, KCNJ1, MAP2K1, MAGOH, FGF1, MMP9, HLA-B, IL15, ADH1A, GSTZ1, PLCB4, ABCB11, PFKFB2, ALOX15B, LDHC, CACNG6, DGKZ, KITLG, POMC, SULT1E1, SNW1, KIR2DL3, UGT1A9, GABARAPL2, NOS3, SYNJ2, PSMA3, FGD3, FUT8, BRAF, MGST1, MYD88, CA14, ID2, TAF11, ATP2A2, CACNA1B, CEL, ILK, PHGDH, HMGCR, RAD50, DDO, CCL5, PLA2G2D, ADH1C, B4GAT1, IDUA, RXRB, DVL2, WASF2, NMRK1, HLA-DMA, DCTN2, SMC1B, HS3ST1, PIM2, SERPINB5, ATP6V1G3, ADH4, HLA-DMB, COX4I1, MT-CO2, METTL2B, CREB3, CACNG7, FZD7, CYP8B1, PLAU, LARS2, IL22, AFMID, FOXA3, ADH1B, LGMN, ADSL, MTR, PIGU, ENPEP, MAP3K7, HK1, PANK2, MAP2K2, IGF1R, SCD, ACP2, AGK, CCL13, GALT, IDH3A, UCKL1, PLA2G2E, HIF1A, ALG12, NEU3, HADH, PRKCE, C9, UROS, IL7R, PDPK1, IFNA1, ARSA, RFC5, ANAPC7

Column: 12935_2022_2647_MOESM8_ESM.xlsx-Sheet1-Unnamed_15
Genes (169): LY96, GBA3, CREBBP, ALDH7A1, ATIC, FARSB, CHST6, OXA1L, ACSL6, FZD1, RBL2, PLA2G4B, ADA, ALDH3B1, ACP5, SCLY, ADCY5, APH1A, ADRB3, MT-CO1, CXCL8, MCEE, SLIT2, UCP1, CASP1, FADD, IBSP, HLA-F, UBE2M, GALNT11, DGKD, FGF2, WNT9A, UGT2B11, POLE2, JAK1, EIF4EBP1, RXRG, IKBKB, RIPK1, MAP3K8, TAF12, MGST3, MDM2, TM7SF2, HCCS, PLA2G2A, TKFC, HEXB, ALOX15, HNF4A, CREB3L1, DOCK2, RPS6KB1, ABCD3, MYH14, AKT1, CYP39A1, CHP2, NME6, GRIN2B, MTMR1, HLA-DMA, SMO, UGDH, ARPC5, BRCA2, SDHC, DDC, NRAS, NCF2, HK1, GPT2, LDHD, GRB2, PSMA2, PGAP1, INS, ATP2A2, CTTN, GCNT2, OGDH, WNT9B, JMJD7-PLA2G4B, CPA3, RPRM, ALDOA, ATP1A2, ABL1, HEXA, EDC4, MIF, ECHS1, GLUD1, PLA2G3, ITGA2B, UST, DHDH, CXCR2, MLH1, COL4A1, SETMAR, ETNK1, CDC40, PLA2G10, NDUFS7, RYR2, IFNG, F10, ICOSLG, MAP2K1, PCNA, RAC2, ATP6AP1, ITPR3, ADCY3, POLR2L, RXRB, ACSM1, HSD11B1, B3GALT6, MT-ATP6, PGF, RPL35A, PPP3CC, PIP4K2B, ITGA4, IDI1, CCL11, BCO1, UPB1, DHODH, OR2J2, RAD23B, TGFA, PTPN6, PIK3C3, CTSS, ADRA2A, IL9, MAP2K2, HACD1, HS3ST3B1, CCL4, TUSC3, RPA3, CTSG, DMGDH, ADH5, RPA1, NT5C1A, BHMT, CACNG7, VAMP2, VPS37C, PDPK1, MAPK9, BCAT1, HLA-B, CYP2S1, SPHK1, HADHB, TAS2R5, SENP2, HYI, ITGAM, ATP1B3, NOS2, G6PC2

Column: 12935_2022_2647_MOESM8_ESM.xlsx-Sheet1-Unnamed_16
Genes (164): MT-CYB, SGPL1, ITGA4, NAA80, RPA4, INS, ABCA2, POLR1D, ADRA2B, LEF1, SOD1, TPH1, CYB5R3, ANAPC7, PLA2G4A, ADCY4, WNT9A, FZD3, PFKFB1, B3GNT3, ALDOC, CLDN20, HAGHL, ALDH3B2, AGPAT3, MYL12A, ALDH7A1, BRAF, CGA, GUSB, PLA2G4B, CD36, RXRA, PAFAH2, MVB12B, FZD4, EXOC7, NKX2-2, HLA-A, HADHA, ITGA3, FCGR1A, CHP2, BAX, PTK2, SHC4, CH25H, UCHL1, NOS1, PDPK1, AP4S1, MYH15, GSTA3, GCNT1, ATP2A3, SHMT2, CNOT3, AARS2, MTHFR, TPMT, SF3B3, IFNA21, PARVG, STX10, PLCD3, ATP6AP1, DDO, HLA-C, GSTO1, IDH2, ATP1A4, FGF21, DBI, ADH1C, HADHB, CCL13, HLA-DMB, HK2, BAD, POLD3, DGKE, QPRT, IRAK4, GRM1, AGPS, NDUFS7, MAN1C1, CHST13, MAP2K1, COL4A2, CD40LG, TAF5L, F9, PRKCG, CD34, MSH6, CCND1, HMGCL, HEXA, ROBO2, HLA-E, PIGT, SGSH, PARP4, SEC11A, OR8I2, MTMR2, WNT10A, INPP4A, HK3, CA9, HS3ST2, GRID2, TUBA1B, FZD8, H3Y1, MAPK10, PPM1D, RPL37A, AHCYL1, PLA2G12A, MAP3K8, KAT2A, GLS, CACNG7, GLA, CFLAR, PSMF1, POLR3H, ACO2, NSDHL, UBE2Q2, HSD17B2, ANAPC11, JMJD7-PLA2G4B, RPS6KB2, PPP3R1, GOT2, RDH10, RAC3, AKT2, CXCL8, RPTOR, PTPRJ, MAPK9, MAS1, CACNG8, PIP5K1B, TGFA, ANAPC5, RBX1, AKT1, ACAA1, SPIRE2, RB1, OGDH, ALDH9A1, UGT2B11, CREB3, RPA2, UGT2A1, BCAT2, ADH7, CCL8

Column: 12935_2022_2647_MOESM8_ESM.xlsx-Sheet1-Unnamed_17
Genes (151): HLA-B, LAMP2, GUSB, ITGA5, B3GALT5, UGP2, GNAT3, PRKCQ, GRIN2C, CYP26A1, CREBBP, SRR, GFPT1, DBH, ADH1A, CUL1, AKR1B10, IL1B, POLR2L, RPS15, HS6ST1, IL4I1, AWAT2, ONECUT1, LEF1, PLA2G2F, ARPC4, HADHA, DGKD, AKT1, TFPI, IL17RB, ANAPC5, CYP4A22, CREB1, ATG5, TACR2, MAP3K7, TGFB1, PARP3, P2RX1, TPM2, VAMP7, RPA4, GALNT8, NRAS, PIKFYVE, HLA-A, PLA2G6, RXRG, ADAM17, CSGALNACT2, ITGA2B, SOAT2, ERBB2, PNPT1, AOC3, SRSF9, IFNA6, SPCS1, PECAM1, CHAD, SOD1, CCL7, PIGK, DBT, DVL1, MT-ATP8, FLCN, SPDYC, PLA2G2E, NR1H3, ACSS1, NAMPT, UGT2B10, MYL6B, NEU3, PIP4K2B, MME, BRAF, OR2D2, RIPK1, BAX, POLR1E, PTGS2, CD19, ATP1B1, MT-CYB, MAP3K1, ABL1, H4C9, GGT7, MAP2K1, HEXB, HSD17B3, COX8C, CARD8, IFNG, CFTR, CACNG6, DPM2, SHMT2, GSTP1, IDH1, ACOX1, ALDH9A1, MAPK9, ABCC2, ADH4, CD40, GOT2, MAPK10, HLA-G, WASL, ALDH3A2, HLA-DMA, TREH, GANC, PLXNA1, CYP3A43, HLA-DPA1, PRKACA, ITGB2, PLA2G2A, CDK1, CXCR1, AKT2, IL12B, NAT1, RNASEH1, MYL7, ATP1B2, GSTM1, CDO1, BAD, CACNA1A, WNT4, TAF13, ALDOB, CA1, CPEB1, ROCK1, PPARG, CD276, YARS1, RBL1, RPA3, PRKCG, DDB2, BID, ADSS1

Column: 12935_2022_2647_MOESM8_ESM.xlsx-Sheet1-Unnamed_18
Genes (156): IL2, SOD2, FTMT, ACSL6, RPL37, ABCC11, MAP2K1, ID4, ADH7, GP5, PPP3R1, HLA-DMB, CSNK1G3, MT-CYB, PLA2G4E, NAGLU, NME1-NME2, GTF2IRD1, NRG3, PCYT1A, PLA2G2F, KIT, APIP, RAD51C, DPYS, SMPD4, PGAM2, B3GAT2, XYLB, ACY3, AICDA, ATP6V1F, ARPC1B, NEUROD1, DPM1, GPX7, GGT5, PARP2, CCL3L3, GPR35, MAPK10, UGT2B11, CREBBP, PLA2G6, ITGA3, PLA2G10, AGPAT4, MYC, ULK1, SNAP47, CD40, MDM2, CYP21A2, RPA3, PSAT1, TP53, ECHS1, NEDD4L, RAC3, ITGA7, ACOT1, F8, TG, ACO1, UGT2B7, IL12B, PDGFD, IMPA1, LMNA, FBXO43, PLA2G5, RUFY1, ALDH3A2, FZD6, ICOSLG, AMY1A, INS, CRB3, ABO, AKT3, NARS2, CCL7, MMP2, GLUL, MAPK3, GNG13, ABL1, BBOX1, NOS2, RB1, GZMB, MYH1, HADHA, UBE4A, PSME4, H6PD, ICOS, PCCB, RXRB, GSTA5, AKT2, VAV1, RNASEH2C, ATP5PD, MT-CO3, LCT, ATP1B3, PLA2G4A, WNT2B, SHC4, PTK2, ARPC5, OR2D3, FPGT, PPP1R12A, XRN1, SEC11C, RFNG, HS3ST3A1, BACE2, MAPK11, GLS, CD14, ADH6, POLR3H, MAPK9, DDC, ADH5, ARRB2, BID, FCER2, POLR2K, ATP6AP1, PLA2G2E, NRAS, PIGY, CES5A, ACIN1, LDHB, MDM4, AVPR2, INPPL1, CCL11, BAD, AKT1, NT5C, GALNT14, FCGR3B, JMJD7-PLA2G4B, POLD3, PRKACB, JAK3, POLR2J3, PDGFRB, FCSK, CXCL8

Column: 12935_2022_2647_MOESM8_ESM.xlsx-Sheet1-Unnamed_19
Genes (157): TAS2R3, CSGALNACT1, RPL38, ADRB2, RPS6KA2, ADH6, IL1B, ADH5, DGKH, FZD9, SMAP2, MAPK14, RXRA, METTL2B, GSTO1, MPV17L, B4GALT3, PIGL, CD14, WNT11, LAPTM5, FLT3, ATP1A4, PTPRN, AASS, AKR1B1, CD40LG, ACLY, MAPK10, MYL7, CCR9, VTN, MGST2, POLD3, RBPJ, PRKCG, TPM1, AMT, GAD1, ACYP2, MCM4, HLA-A, VAV1, MMP1, CYP2C9, HK3, TXNL4A, KLKB1, IRAK4, MEFV, CACNG7, PARN, UGT1A9, MRE11, IMPA2, AMY1B, BHMT, CADM3, THRB, BTK, RPEL1, GYPA, BRCA1, PLA2G1B, CCL8, HEXA, VASP, CREB3, MAP2K1, HEMK1, FCGR2A, RXRG, B3GNT6, JAK2, SPCS2, KHK, SMC1A, NDST2, PLA2G12B, P4HA1, LEF1, ERO1A, HLA-DMA, SMAD3, CLDN20, GANAB, CDC14B, ROCK1, GRIN2D, POLR1A, HLA-DPB1, PTPRF, INS, GOT1, ETS1, UGT2B10, ATP5PO, IFNA7, BAX, HSD17B1, GALK2, RAC2, ARPC3, AKT3, COX5B, EDNRA, PSME3, ABCC6, CGA, PDE11A, HIF1A, NFAT5, CYP2A13, SGMS1, ACOT7, ME1, ALDH6A1, NDUFA2, MAT2B, TAF9, COL4A4, MAP2K2, PLA2G5, SEC22B, ALDH9A1, PRKACG, RB1, PLA2G10, PDGFRB, GRB2, OR4K13, ARPC5, HIBCH, RPA2, NCF4, NANP, PIK3R4, GSTA4, CACNA1A, TUBB4A, PLXNA2, AKT2, NMNAT3, SHH, CASP3, NOS3, POLB, RET, AFMID, FZD7, F11R, VAV2, POLA2, RAB5A, UGT2B4, MAPK9, DPYD

Column: 12935_2022_2647_MOESM8_ESM.xlsx-Sheet1-Unnamed_20
Genes (155): ATP2A2, FOXA2, MDH2, VAV2, REC8, APEX1, IDS, ALG1, CXCL8, MLYCD, GNA12, ADH1A, PNLIPRP2, C1D, PIP5K1A, ADRB1, SMC1A, ATP6V0A4, THRA, FCGR3B, IARS2, PSMB10, HMGCL, MGST1, THBS4, CD22, NCF2, SH2B1, C1GALT1, COX4I1, UPRT, SHC4, MT-CO2, PLA2G4B, MAP3K14, WASF1, AWAT2, GAD1, GRIN1, RXRB, ATP1B2, PIGV, BRAF, PNP, OR4K2, CREB3L3, ATG7, VAMP4, HAL, NRAS, IFNA8, TAS2R9, CYB5R1, LDHAL6B, PRKCG, PLA2G12B, MDM2, FBP1, AKT1, NDUFA3, INPP5D, RPL14, MAT1A, RPA2, EDN1, EHHADH, CCL7, TAF10, AXIN1, ACSL6, LCMT2, POLR3C, AMY1C, TIAM1, JMJD7-PLA2G4B, ETS2, ACER3, PRICKLE1, AOC1, POLD3, SPI1, ERBB2, SEC62, PLXNB3, IL13, B4GALT2, IL1A, DMD, CYP1A1, DTX1, MAPK9, MMAB, IKBKB, UGT2A3, BID, IFNA17, GAD2, G6PC1, MAPK12, ABCC3, TCERG1, AP1S3, ITGA2B, CYP19A1, FZD8, ACOX1, ITGA4, HLA-G, ITGA5, RASSF1, PLA2G6, GLDC, PLA2G2A, VCAM1, POLR2K, ME1, POLE2, MMP1, PTK2, MAPK3, CHST3, WNT10B, HLA-DMA, CHP2, PCNA, ITGB1, BRCA2, CD14, HK1, ARRB1, AKT3, THPO, MAP2K3, AKR1B1, PRPS1L1, NDST4, AKT2, ATP1B1, GPX6, ISG15, ECHS1, HLA-DPA1, FLT1, PGAM1, RPS6KA3, ADH1B, NOS2, MAP2K2, HLA-A, WNT1, CR2, MAPK11, C8A, ERBB4, BLNK

Column: 12935_2022_2647_MOESM8_ESM.xlsx-Sheet1-Unnamed_21
Genes (154): ATP5PO, UGP2, NDUFA1, PAX4, AXIN2, ICOS, ATP1B3, GALNT18, ADH1B, GSTA5, PLA2G2E, TUBB4B, NMNAT2, MAPK10, PIGB, RXRG, CDC14A, ITGA7, BRAF, POLR2L, RPS6KA5, ACYP1, HSPA5, IL1R2, BAX, RPS15A, CSNK1D, HLA-DQA1, ADH1A, MAPK9, MASP1, MAPK13, KARS1, IFNA10, FECH, SSBP1, SMO, CXCR4, MYH15, ARSB, PSMB9, ST3GAL4, ASNS, ADRB1, CYP17A1, EMD, HSPA1L, TAS1R3, OR2AK2, FMO1, TP53AIP1, CHPT1, ALDH3A2, RPS6KB1, AQP1, UGT1A4, RB1, FPGT, CD19, CREBBP, SHC4, DLD, TNFRSF17, CD72, NFAT5, POLD1, AKT3, POLL, PRPS1, HAO1, FLT4, HS6ST3, TAT, LCMT1, SPIRE1, PLA2G4B, MGAT4A, MAP3K7, POLR2B, PLA2G4A, GSTM4, PRKAG3, CTBP2, MAP2K1, RAET1E, GRIN2A, STAT5B, GTF2H2, CHST12, IFNA17, HSD17B12, CANT1, H3-4, ALDH7A1, VAMP8, MTMR2, GOT2, ITGB1, ALDH9A1, PNLIPRP1, SYNJ2, MAP2K2, MCM3, MT-CO1, GK, AKT1, CD40, UBE2K, ITGA4, MAPK11, PCCA, PAPOLA, FLT1, IFNA21, HADHA, PIK3R3, CTSK, SCIN, ARNT2, PIP5K1B, HLA-F, NRAS, ALDH1A3, ARPC1B, PTGS2, RAD23A, GNA11, RBL2, PLXNB1, CLTCL1, UGT2B7, CYP1A2, CERK, CYP26C1, TPR, ATP6V0A4, PTH2R, KRAS, U2AF2, AKT2, LEF1, AMY2A, MAPK12, IKBKB, WNT10B, P2RX3, PLA2G2F, ABCC9, SPCS3, NFKB1, UROC1, ATP6V0A2, NSF, IVD
